Paper: PMC7894425
Gene lists read by software from the paper's tables and supplementary files (Rummagene). Names were converted to human gene symbols, whatever the organism studied; row order is not kept.

Column: TEMI_10_1884503.nxml--Syndrome
Caption: must fulfil any one of the following two criteria to be diagnosed with HLH/CSS [14,**3**]  Gene Associated with sHLH/CSSGranule-mediated cytolytic pathwayUNC13DSTX11STXBP2Rab27aLYSTMicrotubule organizationMICAL2ARHGAP21XIRP2Cytokine production/signallling pathwayCytokine production/signalling pathwayIFNGR1IFNGR2IL-10MEFVNLRC4IRF5CADPS2FKBPLGDI1FAM160A2NK cell receptorsKIR3DS1Cell signallingSH2D1AXIAPCD27CD70MAGT1ITKGene expression/transcriptional regulationEZH2MYST3-CREBBPfusion
Genes (10): SLC7A7, CD27, STX11, SH2D1A, MAGT1, LYST, UNC13D, STXBP2, AP3B1, PRF1

Column: TEMI_10_1884503.nxml--Gene_function_pathway
Genes (25): XIRP2, CD70, EZH2, FHIP1B, XIAP, IL10, FKBPL, NLRC4, LYST, MAGT1, SH2D1A, CD27, IFNGR1, IFNGR2, STX11, IRF5, ITK, KIR3DS1, MEFV, STXBP2, UNC13D, CADPS2, GDI1, ARHGAP21, MICAL2
